Gene lists read by software from the paper's tables and supplementary files (Rummagene). Names were converted to human gene symbols, whatever the organism studied; row order is not kept.

Genes (432): FCER1A, SRGAP3, SYNPO2L, C4orf51, SHF, CD1E, NAV1, RASGRP3, FOXE1, PODN, PPP1R17, RARB, DTNA, SALL1, DEFB118, PXK, IGLON5, CD1D, PRKAR1B, HPCAL4, DDAH2, PPP2R2C, MAS1L, ST7, ADCY4, CCDC181, BCL9, CHST11, EPHA10, GSPT1, NKAPL, ZFP42, RFX1, FSD1, NCKAP5, OR2G6, NEFM, NFIL3, MRPL44, COL9A2, RNF220, CYTL1, DBX1, DLK1, RPTOR, ASCL4, PARD3, TMEM132D, STAU2, FOXG1, MOB3C, TECR, MSI2, PMEPA1, HCK, ZNF831, BTBD9, CACNA2D1, OPN3, NHERF1, BPIFB1, THSD4, TLX1, PLA2G4C, TTBK1, SPATA19, SOX1, TNFSF4, PRKN, SDK1, OTX1, TTLL8, TNR, GNE, CHRNA4, BMP7, PPP1R14A, TMEM132C, RGS2, KCNAB1, NCOR2, SKI, TGFB2, SIX6, WWP2, CPNE5, ZSCAN18, FOXD3, CDK6, CRYGD, ARFGEF1, TIPE3, TBXT, POU3F3, ATF7, NKX3-2, OPCML, USP44, ZIC4, DGKI, MACF1, ZNF106, C14orf39, ADGRL4, PRDM15, DEPTOR, OXT, FMN2, CD1C, EDARADD, ATP10B, PRDM14, TSNARE1, FOXQ1, KCNJ2, LCP2, CFTR, L1TD1, SLC23A2, HOXD8, HS3ST4, SLC35D1, RARRES2, SPATS2, ALPL, HMCN1, NIN, LRIG1, TULP1, UNC5D, MYT1, ADGRD1, FLG, GNG4, PRDM16, SMURF1, COTL1, LYPD8, CLYBL, TMEM196, POU4F2, OR14J1, CD247, PLD5, RAD54B, MITF, CYP26A1, CBLN4, BARHL2, FOXA2, OR10K2, SSH1, ZNF536, SST, CUEDC1, WNK4, RANBP9, RTN4RL1, MAML3, CTNNA2, BCKDHB, CELF2, ATP8A2, SSTR1, PTPRN2, CACNA1C, CA3, C1orf21, HOXA4, GPX6, PFN3, GCM2, NEBL, LEP, TTLL5, SYT6, PACRG, APCS, GPRC5B, ZNRF2, AIM2, SCRT2, AMHR2, SH3D19, ZIC1, SOSTDC1, ARMH4, CADM3, INA, SNX18, LHX1, PCDH17, RBFOX1, NR1I2, FNDC3B, PPP1R12C, HOXD9, PXDN, EOGT, DCLK2, TMEM145, NFATC2, ADORA3, EVA1A, IRF1, LILRA4, CFAP45, PTPN14, KCNH8, RGS6, ACACA, NPTX2, RUNX1T1, MYT1L, FMNL2, MXRA7, ASIC2, SCG5, CSMD3, VGLL4, SNX10, LTBP2, CAPN2, HECW2, SPTBN4, RFTN1, CRP, TBR1, C12orf71, OR12D2, OR10J1, NKX2-1, SEMA4A, MAST1, NES, RIMBP2, SHCBP1L, ADARB2, KLHL35, ARHGAP28, PRDM13, LHX8, HOXA10, LSMEM1, TACC1, PPM1H, CACNA1E, ADAMTS16, C9, SFRP2, SIRPA, SMYD3, KCNK7, PROKR2, DDR2, SLITRK1, ILDR2, FOXE3, LDB2, PCBP3, MYH7B, SEZ6L2, DIP2C, HECW1, SELENOW, DMRTA2, NRXN2, CHCT1, GRIA1, IFI16, KCNE3, NPAS4, DYNC1I1, IZUMO2, NXPH1, PLXNC1, NTM, C1orf94, YTHDC1, OR2M3, DNAAF3, CDH4, TMEM243, MAD1L1, DYNLT5, CACNG3, SIAH2, F2RL3, TAC1, GNA12, CUX1, MACROH2A1, PCSK5, SCML4, IHO1, TTYH1, RCN3, DNAJA4, LRMDA, USP10, RGS22, MPZ, LOXL1, FUT5, FERD3L, RUNX1, KCNJ1, RGS17, OTX2, PLEKHF2, GCK, PDX1, ZNF177, KCNQ2, OR10T2, TNFAIP8, SLC7A14, KLHDC7B, SLC38A4, MEIOB, EPHB1, FAM78B, ZNF454, VAX1, ITPRIPL1, ZMIZ1, VOPP1, SEMA6C, XKR4, CHRM3, NFATC1, TRERF1, PRRT1, PRKCE, FEZF2, EAF2, PGLYRP2, LHX6, ITPKA, RBMS1, PRKCB, PITX2, ENPP2, OLIG3, GSTA4, ANK3, ELFN1, SEMA3C, ITIH5, CCDC170, CCDC8, NCALD, NR5A2, ATP11A, ZNF267, TENM2, SPOCK2, DPP6, USP29, RSPO2, ZMYM4, PLA2G4F, HTR6, CD9, TAMALIN, CHLSN, CLDN10, LHX4, WT1, D2HGDH, RYR2, RGS20, CLXN, MAB21L3, POLR1D, GALR1, SSTR4, ANKRD53, LTC4S, PTPRN, SLC6A3, CLTC, TNFSF18, CREB5, PKD1, OTP, CCDC184, BTBD3, CD1B, MCF2L2, SPRED2, DNM3, TRIM46, KRTAP20-3, ESRRG, CPXM1, DGKG, GALNT17, RBM47, ATP8A1, PENK, PIP4K2A, PDE4C, PAX6, NKX6-2, ONECUT2, BCAT1, C12orf42, AHRR, RABGAP1L, SHANK2, PHOX2A, SH3GL3, GAL3ST3, BATF, RUNX2, CACNG8, MSS51, COL11A2, CRYM, MDGA1, KIRREL3, SIM1, HS3ST2, ARHGAP23, TBX15, LYZL4, LIX1L, HIVEP3, COL11A1, RRAGD, CLEC14A
Column: npjbcancer20167-s6.xls-A_Heatmap_probes_450k-Unnamed_2; npjbcancer20167-s6.xls-B_data_matrix_450_methylation-Unnamed_45
Caption: Click here for additional data file

Genes (767): CRNN, PCDH12, TAL2, SCRT1, FCRL2, TNF, TIGIT, RBM46, TARBP1, PLD5, RASGRP3, EVI5, SSTR5, LUC7L, SPRR2D, GJD2, NLRP3, DEFB126, ADRA1D, EFCAB3, BCAN, CD1D, AJAP1, KCNJ2, CST7, TNFRSF10D, ODF2, CNGA2, KAZN, SLC35G2, LAMA1, LCP1, FBXO6, NPY, NLRP10, NOS3, EBF1, EDN3, PTGDR, PGC, PPFIA2, KIR3DL1, PRKCB, ZNF560, GPR143, REG1B, SOX17, FBXL22, NETO1, EIF5A2, APCDD1, C14orf39, AKR1B1, GALNT17, PTPN6, MMP26, KCNJ11, TNFSF8, PSCA, OR5V1, GGT5, NPBWR2, FCRL4, MC3R, ATP2B2, STMN2, TRH, CA3, KRT1, CSRNP1, FOXG1, ESX1, CATSPERT, RCN3, TUBB6, HLA-DRA, KIF12, DPP6, ALDH1A2, LAMA2, FBN1, LRIT1, TMEM92, EGF, BPI, MAGEA1, RTL9, SIGLEC9, H4C13, HOXD8, TM4SF19, TUB, CPXM1, F10, NLRP9, MORC1, ZNF177, ISG20, FLI1, SV2A, ALDOC, RGS7, TFF1, ZG16B, TCERG1L, ZNF660, TRPM8, IHH, SHANK2, SCN3B, SCGN, CYP4F2, ASB16, SACK1A, CRCT1, PTF1A, CRMP1, MTNR1B, NEFH, THPO, H3C6, TRIM15, OR2S2, OR5P2, HTR1B, AIM2, RANBP3L, TMEM132D, PAX7, TP73, HLA-G, RASGRF2, OR1G1, RERG, HAND2, ADAMTSL1, CRP, FAM222A, PCDH8, SIRPB1, FAM216B, HOXA7, SERPINB12, ADGRE3, DPYS, GPR150, THBS2, SLC6A3, PLAC1, SFRP1, CTSA, OPCML, ADRB3, SIX6, ENPP2, SYN3, LRRN3, GLIPR1L1, MCAM, GBGT1, NEUROD1, SLAIN1, SALL3, LHX1, FURIN, SOX1, FAM193A, CCL18, POU3F1, NPTX2, OR10J1, SSUH2, SLC8A2, TSPAN18, PLEKHS1, IYD, PCBP3, PKHD1, TAL1, FERD3L, PAX4, CD86, GJA10, HSPA12B, ZNF80, HTATIP2, MAGI2, SOX14, BTNL2, CLDN8, FBXO39, CRYGC, PRSS58, FSD1, WNT2, PXDC1, GUCY2D, PCDHGA12, LRRC15, GSX1, SYDE1, SHANK1, ADIPOQ, IL4I1, TNFSF18, DRD2, KCNK18, STC2, GPC2, GPR26, FLRT2, CDX2, NRM, KIF24, SIRPD, HTR7, LCE3D, GRB7, FBXW10, MAGEB6, SLC22A3, APOBEC3C, CCL7, SH3TC2, BEND2, KRT77, UGT3A2, VWC2, GCSAML, CLEC4D, TIMP4, CMTM5, RAB31, KCNJ9, C1QB, FILIP1L, CSGALNACT1, LYPD5, STAT5A, CD300C, ADCY8, GPR75, KCNS2, GPR62, TRIM31, AHSG, NMBR, CIMAP2, ESR1, ACKR1, CCL11, MST1R, ABCA8, RYR2, ISL1, ACTN2, CFB, MRGPRX1, PPP1R3A, NEBL, CHRNA6, BPIFA1, PITX2, HHIPL2, COL5A2, SPP2, TMEM179, CDH26, SIGLEC7, GPR132, FETUB, GRIK5, ADRA2C, FAM89A, HOXA4, TRIM40, CEP15, SLC15A3, DDR2, GBP4, PRAC1, IFNG, CARTPT, PRB4, DDAH2, DAW1, PCDHB15, GRM7, CBLN4, POU4F2, KCNA5, PTPRN, CYTL1, CD163, NRSN1, KCNAB2, SLC9A3, NEUROD6, FAM107B, SPAG6, GALNTL5, H1-1, FLG, GRIA4, CMKLR2, SSTR4, NKX6-2, MARCO, REEP6, CD48, CXCL6, GRM6, IRF4, PRSS1, ST8SIA2, LRRTM1, FGF16, CASP8, EVC2, TPO, RIPK3, TM4SF4, VPREB1, EPSTI1, PCDHGB7, ZNF536, PABPC5, AHSP, C6, FPR1, TRHR, KISS1, CLDN11, GPR180, CPLX2, VSX1, TRIP10, SRI, CBFA2T3, DAB1, CACNA1A, ZNF436, IQCK, LCAT, BICDL1, SYT3, CCDC80, ANGPTL2, CHST2, IVL, KCNA4, OTP, CCDC181, GPR55, KCNA2, KRTAP8-1, EFS, BLK, DMBT1, SLC52A3, C3orf22, RAI2, LAMC2, CDO1, IL11RA, CD8A, TCN1, BNIPL, UTF1, DLC1, SIGLEC12, CYP11B1, PMEPA1, TMCO5A, ATP8A2, ZFP41, TMEM156, SPTA1, CCL8, EOMES, FOXE1, CRTAM, TMC6, ASGR2, FAXDC2, ZNF366, MS4A15, MFAP5, HYLS1, CFAP107, LAMA4, PUS7L, OR8B8, XDH, EPO, SCN2B, CXADR, SPON1, TBXT, HECW1, MYO3A, ASCL2, ZNF662, NRN1, POU3F4, DENND2D, RIMBP2, ADRB1, PATE1, LSMEM1, LPAR5, SLC5A12, HOXA13, HCN1, LPAR4, SLC5A4, SMCO4, SYNGR2, IFNA8, PRR18, SLA, ADORA2A, SLC35F3, DSC3, TMC2, MSC, RIMS3, MYH1, PRSS55, BST2, GREM1, MKX, DEFB119, PATE2, KCNC3, HBE1, MKRN3, RIT2, PDE4DIP, MAPK4, BNC1, GABBR2, KCNIP1, PLSCR4, CACNG5, ATP4B, FOSL1, GNG4, ZNF300, HRH3, CLCA1, RUNX3, LEP, BPIFB2, ALKAL1, TMPRSS6, TBX19, FATE1, CALCB, AOC1, CHST3, RBBP8NL, GDF10, HOXA1, NDRG2, TRPC5, SYCP2, GPLD1, TMEM177, XBP1, GRM8, GJD4, CADPS, ZNF667, FOXI1, COL23A1, BHMT, KLK4, KCNK17, PROKR2, DNAJC5B, COL6A2, SLC18A3, LHCGR, PTPRO, EPHX3, UBD, SLC22A2, C1orf116, PKDREJ, POU3F3, GRIN3A, SPRR1A, ACADL, CUBN, ADCY4, OR6A2, GPD2, DRD5, GAS7, KCNAB3, DNM3, GSC2, RETNLB, FBN2, CPA1, TSLP, SMIM43, HOPX, FOXL1, PAX9, PSKH2, SLC38A4, CUEDC1, KLHL21, RTEL1, PTK6, MYH4, CDH9, FAIM2, FUT2, FLT4, REG1A, SLC13A5, EVX1, ADORA1, PSG3, CKMT2, MYT1, KLK2, GAL3ST3, SPATS1, KCNJ1, AKR7L, GPR142, HOXB4, ZNF454, SEC14L3, P2RY10, SPARCL1, PENK, ST6GALNAC3, TAAR6, QRFPR, RNASE3, ZNF750, FFAR2, PITPNM2, CAPN2, PTPRR, MAP1LC3A, CD1E, PAQR9, SLC24A2, GDF5, TIMP3, PAGE1, DNAJC6, SLC5A7, CDH4, MACROH2A1, SIPA1, SLC2A14, PDE4C, PRSS2, TMEM207, KLF14, MYO16, CYFIP2, PRG3, C16orf78, ACER1, GHSR, LRAT, C1QTNF5, HAAO, SPACA7, APCS, SLC25A33, TBX5, DIO1, ECM1, CD1C, EGFL7, GALR1, LTC4S, PRAP1, MEP1A, ZIC1, CTSG, CD72, TCL1A, HOXA5, POU4F1, CELF2, ACOT11, SPACA3, PHOX2A, MEIOB, WFDC6, HSPB6, FCRL3, GP2, ACVR1, CX3CL1, NR2E1, SCGB2A2, ABCA3, SCN4A, FAM43B, ANXA9, TAC1, EMILIN1, TNNT3, TRIML1, UNC80, MAMDC2, ASIC4, PDPN, HTR2C, SFT2D3, EPB41L1, HMGCL, CAMP, DNASE1L2, NOX4, ALPL, BTG3, NOXA1, CD38, GRIA1, REG3A, FGF22, OR1A2, GIPC2, LEFTY1, CES5A, RSPH9, HOXD9, ONECUT2, EVI2B, S100A8, SCN7A, ZNF540, LILRA4, PPP3R2, CARD11, PRKG2, EPDR1, SCOC, CD300LF, FAM135B, BRS3, CD1B, GDA, KLK3, GPR25, EMILIN2, FOLR1, EPHA5, MS4A3, CYSLTR1, KRTAP10-8, KMO, LCT, KL, PCSK1, BCAS1, DAPP1, SLAMF7, CNTN4, NEFM, PRDM14, DEFB118, NPVF, GPR32, KRT80, DNAH5, KCNG3, KCNH4, HOXD10, PRLHR, CDH12, FOXE3, FOXD3, PSORS1C2, CDH5, ETNK2, PNOC, RARRES2, IRAG1, PTPA, SELENBP1, SPMIP10, FGF6, CXCL17, SCG5, LYN, PDGFRB, IL18RAP, WRAP73, RASSF1, TOX2, AZGP1, TNFRSF10A, TINAG, EHF, ATP4A, TNFRSF1B, CPA3, IL20, IL18, TLX3, KCNE3, PPP1R17, BATF, KCNC1, HOXD11, LVRN, TMEM204, HOXA9, CNOT6, LRRC3, CLIP4, CYP24A1, SPHKAP, DPPA2, CAPN9, CNTNAP2, LRRFIP1, PABPC1, FMR1NB, ANKRD45, LCE5A, CAMK2A, PRRT1, MAGEA10, SNCAIP, S100P, PLA2G2A, HBQ1, CD9, KLHL1, S100A14, HOXD12, ETS1, SPDEF, FCN2, IQCF2, F7, ACTL6B, MYOD1, CIMIP4, HS3ST2, OR12D3, SST, NID2, CD5L, HOXA2, CLDN16, INA, CLDN19, CCL1, PRSS27, MAS1, CYYR1, TNNI3
Column: npjbcancer20167-s6.xls-C_Heatmap_probes_27k-Unnamed_2; npjbcancer20167-s6.xls-D_data_matrix_27_methylation-Unnamed_43
Caption: Click here for additional data file

Genes (1363): IL18RAP, PDGFRB, MPC2, GOLGB1, NLRP7, P2RY1, CLRN2, KIF13A, AHDC1, MYO3A, SUGCT, SRPRA, AMBRA1, CCDC146, GSTA1, SPINK5, IGDCC3, C1orf122, LYZL6, USP34, MMUT, ZNF536, COPS8, PCNX2, HPD, MED14, SEMA4F, TIPIN, TAOK1, VSTM4, CDYL, ZNF672, CYSLTR1, CAMK2D, ZKSCAN1, TNRC18, SSX3, TSC22D3, ACKR5, RPL5, EXOC3, DDAH1, C6orf62, ZBTB10, NUDT11, WLS, SNCAIP, MAP3K1, PEG3, BPTF, MYH15, ATP7A, NT5C1B-RDH14, FAM47B, SLC16A1, NUAK1, DSCAML1, RIF1, OR2G6, LCE2B, ANKRD30B, SKIL, DRAM1, OR2V2, RPS16, GRPEL2, MSMP, PRKACA, IQGAP3, DPAGT1, CCDC172, ZFHX4, TRAT1, ZNF337, MAGEE2, DDX55, ITGA11, GNL3, SUCO, ARHGAP35, CABP2, ZZEF1, ZNF577, POGZ, SPOP, SLC5A12, BCL2L11, SKIDA1, TREH, RHPN2, PXDN, ADAM10, GSDMC, ERVMER34-1, PTPN4, POGK, OR10K1, FAM194C, CD163L1, ATG4A, SLC26A3, PDRG1, PCDHA8, ABL1, PDZD8, ANKRD50, GPR107, PKN2, DDX49, KL, SALL1, LIX1, MELK, FAT4, FRA10AC1, ABCA7, PTPN7, CLDN5, PLXNB2, SEC16A, DDR2, ORC2, IPO13, PRKRA, NLGN3, TPO, FNDC1, KCNT2, AFF2, ADAMTS9, ZC3HAV1, FXR1, ZFPL1, VWF, TMEM106A, PER2, WDR81, CBFB, TRIM28, OR8U3, PRKD2, OR9A4, MARCHF10, BRWD1, TOX4, CCDC66, STAG2, PCDHGC3, PIK3R1, DOT1L, WWP2, CAND1, GSTM5, TAC1, CEP72, VWDE, THEMIS2, TOPBP1, KCNQ5, COL5A2, TSGA10, TIMM50, SIM1, SYNE2, FLNB, INTS7, POLN, MYH10, WNK1, AMPH, KIF11, MED12, ADSL, KLHL24, CERCAM, MAPK8, TMC2, GP6, POM121, WDR13, RBM10, KCNIP2, RET, BAZ1B, FMNL3, ECT2, CSRNP1, TRABD2A, GLIPR1, PRB1, CPXM1, MYEF2, NFATC3, DENND4B, ZNF841, SCGB2B2, AHCTF1, PKP4, BCOR, RABGGTA, HEATR1, U2AF1, TRAK1, OR5T1, FAM13A, KIF4A, RPN1, DENND2B, BDKRB2, PSMB11, DNAH5, BRIP1, UBP1, COPB2, MBD1, SNX5, ONECUT2, MAZ, MSH3, ESRRG, SGSM1, CMTR2, LPXN, PCDH17, LRP12, ALOX12, DUSP18, PIK3C2G, MUC2, ZNF548, CNGA1, COX20, ABCA5, HTT, NR1H4, DNAH8, CREM, SMTNL1, URB2, KRT36, GPAM, TSC1, HHAT, OBSCN, FBXW2, BMPR2, ERCC6L, CRB1, ZNF25, GJA8, RDH16, DPY19L3, CFAP53, MAGEC1, FOLH1, PPM1J, LRP2, GRIN2A, TP53, SIGLEC9, FBN3, FBXO44, ILDR1, FAM47C, SNTG2, CTRL, CHSY3, NUDT13, UBE3D, PCNT, THSD7B, RPP30, RBFOX1, NUP160, MC4R, GABRG1, ATP6V1C1, FBXO10, ANGPT4, LTBP1, REV1, ZPLD1, H2AC12, SHROOM3, FBXO39, TRPC7, TRERF1, CROCC, FMO2, HECW1, ATXN1, LAMC2, KCNA1, CAMTA1, PPM1B, PRND, COL17A1, SEC24C, IGBP1, CHD4, FREM2, MLH3, LCE2D, BCAT1, ACAD9, PER1, FGL2, TRPC1, TRIP11, GAB4, STARD6, SEPSECS, KDM5B, IQSEC2, MAP3K19, SPTAN1, BCHE, PIK3CA, JAML, SLC29A3, RPGRIP1, ALS2CL, CARD9, OR56A1, CYP20A1, PIK3R4, MTMR8, ATP2C1, CRTC2, RAPGEF1, TNNC2, PRPF3, POLQ, ZNF100, CD300A, POLR1C, ZNF780B, LRRN2, LRRIQ1, DNASE1L2, PROSER1, EP300, MYO5A, ACACB, CFAP20, TRMT5, ITGB7, VAMP2, TNFRSF21, NEK5, TEX2, HCAR1, AUTS2, LHCGR, CCDC63, PPP1R21, PEX2, DCAF8L2, ATOH1, PCDHGB3, SIPA1L1, OLFML2B, CDC7, DCST1, MTA2, SEMA5A, AKTIP, UFC1, COL4A5, GCN1, IFNA1, TWSG1, BBS9, KMT2A, VCAN, SATL1, NOC3L, KIF18B, ABCA13, DNAH11, KIF1C, ABCC1, FLG, DYRK3, SUSD4, COL28A1, STARD4, LAMA5, TDRD6, NFYB, AMOTL1, TBC1D32, VPS18, SORBS2, RPS6KA3, L3MBTL3, KICS2, MUS81, ZNF652, USP54, CEP350, TBC1D23, PSG9, CCDC110, NRDE2, CSF2RA, RLIM, TENT5C, MED13, RNF113A, PCSK5, SMCR8, TRPC4AP, WDFY3, LGALS4, KIF17, HCLS1, COLEC11, SECISBP2L, TMEM167B, LETMD1, COL22A1, L3MBTL2, ATAD2B, ADAM30, RPRD1B, AGFG2, IQCB1, SNRNP200, CDC5L, LSMEM1, PHF12, SLC25A53, MISP, CALHM4, LETM1, PNLIPRP1, MLC1, AFF1, NLE1, VANGL2, CYP4X1, ELF1, ZNF384, NFKB2, CBLB, CIB3, SLK, RPGRIP1L, SMYD4, AZGP1, SPTBN2, FBLN5, DPEP3, PTCHD1, DPYSL2, PMEL, ANLN, HS3ST4, SLC1A4, STAT4, NARS2, STXBP2, CHRNA1, DIRAS2, MYCBP2, DOCK11, SLC16A2, CACNA1I, SPATA16, CSMD2, GLRA2, KRT71, ARHGAP17, RTL8B, LDB2, CLIP4, SPATA21, MRPS31, MOGAT3, IGSF10, TNR, OR1J1, RGPD4, CTNND2, OR10H2, NUP153, DBH, CAT, TXN, ACTRT1, WDR48, ESYT2, SUOX, GRIA1, PTCHD4, NAV3, P3H3, MMRN1, RNF20, BCLAF3, ARHGAP11A, SSBP3, EFCAB13, UGGT2, IFIT1B, KLHL1, C7, CCL21, SORCS1, DSG3, SLITRK6, TIMP3, CKMT1B, DSCAM, KRTAP4-6, FGFR2, MEIS2, TMCO6, TOX2, CAMK2A, GLRB, RANBP6, RANBP17, OGT, RBM24, GOLGA4, CFAP54, GSPT1, STX11, ZNF675, RRAD, SRRM4, ABCA9, HERC5, ISM2, MICU3, OR14I1, MXRA5, ASAH2, MTHFD1L, OR10J5, KIAA1210, SDHA, SEZ6L2, SLC35B1, PDE4DIP, STN1, PCDHGA12, FOSL2, MYCT1, RTN4RL1, TENM4, FAM171A1, NUDT6, SPTLC2, COBLL1, ITGB6, CEACAM20, GLG1, RNF123, PROX1, RNGTT, MMP8, PAICS, SHOC1, PLEKHG6, NUTM2G, GP1BA, GPSM2, SYCP1, BFAR, SESTD1, ALK, SLF1, ZNF41, CYP4F8, KMT2C, HRNR, CHD7, POLE, CR1, SH3TC1, EPHB1, CCR1, CELF2, RANGAP1, SNTB2, PLCL2, MAGEB4, GPI, LAMA1, VWA5B1, CBX2, DPYSL5, LMTK3, TAOK2, AQP7, ZBTB22, GRIA3, RNLS, GPR149, TUFT1, PFKM, CNTN4, SERTAD3, NEXMIF, ATXN10, TRIM24, TBCD, ELK1, RPL3, GNAS, ISLR, UBQLN4, REDIC1, BRWD3, WDR91, PIK3R3, EBF2, FAM117B, TANC1, KIAA0753, CDH1, NOL6, ISX, MEF2C, FMN2, ANK1, AVPI1, IGHMBP2, OR8U1, PCDH11X, CLCA2, ARFGEF2, CDC123, EDA2R, NLN, TBX4, PMS1, FCGRT, NGFR, UBR5, TM7SF3, FSIP2, IL23R, GPAT4, MUC16, PTPN12, RAD54B, TMEM18, PPARGC1A, NTNG1, ACSM3, SLC26A9, TTI1, PIGG, CHD1, SLIT3, CAPN6, WDPCP, TARS2, FCGR2A, CDC37L1, H1-2, H2AC13, ACTR3B, RGS7, SIRT7, PDK3, ACSL5, SF3B1, PRICKLE2, CTCF, SEC24B, PGAP2, ANKRD36, DGKG, IPO8, TUBA3C, PLCE1, PDZD2, ATP1A4, SEZ6, KIF21B, ATP1A3, UTP4, ARRB2, TBATA, TCFL5, OR8H2, ALG5, SCN2A, SMYD5, IL13RA1, SORCS3, SPINDOC, NHS, ABCA8, TLR7, TMEM167A, ZBED8, SLC25A16, TMEM106B, DOCK7, SPRED3, METTL2B, SERPINB3, EFTUD2, RLF, LRG1, HMCN1, SLC8B1, DENND1B, CTIF, SPEN, PPHLN1, CDCP1, PCDH7, ZNF124, FN1, MKRN3, TRPC6, BBS4, VSIG4, IMPDH2, NPPA, ABLIM2, MLIP, TBC1D14, IFT172, GRID1, SOS2, ECHDC1, NAALADL2, SMAD9, NIN, CCDC42, BAZ2A, RGS4, GPR32, DLX5, RP1L1, TAX1BP1, SORBS3, TTC29, HTR3E, CCSAP, LGALS12, DSC2, KDM5C, ASPM, FBXO25, ZXDC, BAIAP3, PTPRZ1, ABCB11, FAM114A1, AP3B1, ZFPM2, ZNF506, ABRA, DEPDC1B, PJA1, EPOR, AARS1, OGFOD3, ZNF470, RASAL1, SLCO1B1, VPS13B, POTEF, ADGRA3, LCP2, MUC12, RFX2, MGAT4A, AHNAK, SPPL3, MAPKBP1, NOAZFP, MCM4, HLF, RELN, SLCO3A1, NID1, HPS4, OR2M5, MMP27, DTX1, TRIM65, ALDH1A3, LTBP2, NLRP1, H1-5, WNT3A, CARMIL2, PCDHB13, MTRR, NF1, GPR35, KRTAP10-5, PRKAG2, C10orf120, CAVIN2, NCEH1, RAD54L, PCDH10, ZFAND1, PLIN1, RYR2, OSBPL8, SERPINC1, ZNF592, RASL11B, PCYT1B, ZNF808, RHOA, MDGA1, ABHD6, PHYHIP, CSMD1, SH2D4B, C1orf198, HDAC3, APOB, DTX4, KSR1, TDRD5, MAN1A2, SCFD1, ZNF619, SCN11A, TEKT3, CD86, PDS5B, TRIM23, SEC13, DEFB119, SRRM2, UBR3, ANAPC5, EPHA5, JADE2, SPAG8, KANK4, VAV1, NEB, COL4A1, OR8D1, TRAPPC10, SLC45A1, ZNF780A, HNRNPF, RNF214, ACRBP, CCNK, TTLL6, SACK1B, ASB14, CCDC102B, IQCH, SFPQ, EFHB, NSDHL, KCNA4, CERKL, HROB, MARF1, BRD8, ZNF112, ZNF527, USP51, PKHD1, TAF1, ZNF554, TBCK, ARHGAP31, TPPP2, STAT5B, MTMR12, HYDIN, ADGRD1, PI4K2B, TMEM59L, ETAA1, PALLD, ANK3, GDPGP1, ZAN, THBS1, LAP3, OR9G4, SEC23B, RFC1, OR2L13, LHX6, CEP85, CAMKK1, STRN3, EEF2K, FRYL, FGFBP2, JARID2, KIF3C, ZBTB24, KANK2, PLCG1, HEPH, UNC5B, TMCC1, OSCP1, SCLT1, CEPT1, GRPR, CENPE, PELO, PPP3CB, OPRD1, DGKA, DHX36, DYRK1A, NT5DC1, DIAPH2, WNK3, MMAA, HS3ST5, MYO10, GLUD2, OR2V1, SEPHS1, MUC17, ABCE1, ALDH1A1, CCDC33, SNTB1, ATP10B, DZANK1, ZNF215, SCNN1B, GORAB, MAP2K4, NALCN, SPHKAP, ZSCAN2, ATP11A, MUC5AC, ENPP2, ORC3, ANKRD34C, TRIM67, SPHK2, AKAP8L, WDR44, ITGAX, SNAI1, AVPR1B, BTBD17, PDXDC1, KDR, HAUS6, GTSE1, MYO1B, CA6, LONRF2, SPATA31D4, SLCO2B1, OR2T3, PKNOX2, ILF2, NFYC, DPP10, ARHGAP30, DOC2A, RGL2, DHX32, PHC2, ARHGAP4, CCL4L2, GATA3, CNTRL, ZFYVE26, TBC1D25, PRMT1, KCNJ2, MAMDC2, NOS1, ABCB7, ZNF439, HEY1, HOMER1, CIP2A, MROH1, BMPER, MIS18BP1, TINAG, PSEN2, LUZP4, PCARE, FERD3L, UBL3, LRRN3, TUBD1, METTL9, COL3A1, GPR50, EWSR1, CLDN15, GRHL2, GNAI2, ACSL1, OR10G9, FHIP2A, CACNA1B, ARHGAP20, ZNF492, MIOS, OCEL1, ARSB, USH1G, HIVEP2, LPA, NCAPD2, GIMAP8, RNPS1, CLNK, TRPM7, CFAP74, AFDN, KCNJ6, ZNF516, EFEMP1, ICE2, ARHGEF9, PLPP7, TAF1L, VPS13D, CMYA5, INPP5B, MTOR, MTMR4, SMYD2, TLL2, SYNPO2, RASGRP2, HRC, EPB41L5, OR6K6, CCDC27, ZNF415, THOC5, RAF1, TTC7B, TFAP2A, POP5, OXR1, CABIN1, MYH8, FYB1, CEACAM5, AIPL1, ATP8B3, TCF25, TSC22D1, CAPN2, PRR11, SYNE1, OR6B2, MAGI1, UGT2B4, MT-ND5, LASP1, FGA, NOD1, POU2F1, LAMA2, SCN5A, NUDT7, QRICH2, ODF2, UNC5D, WAC, WIZ, MUC5B, PELP1, MGMT, SWI5, CTNNAL1, PTTG2, ATG3, GUCA2B, CBX1, FLNC, TEKT4, NTRK3, NRP2, ADAMTS18, TENM2, GTF2H3, PIWIL1, KRT82, ZNF397, DCC, KIF5C, HLX, CDH26, CCDC112, MEP1A, GOLGA6L2, PCDHA3, STAG1, OR4C15, ZNF540, GINM1, GIMAP6, MAGI2, CD14, DYNLT5, MAP3K5, KSR2, BCL9L, LOXHD1, TATDN1, ZNF460, TTC17, FOXP3, TAS2R10, SPAST, RHCG, FLVCR1, ARHGAP23, AMZ2, CRTAP, TRIP10, LINGO1, FCAR, PEDS1-UBE2V1, CPVL, GPR42, KIAA0408, ACSL3, OR4N2, USP1, EIF2A, PGAP1, NDFIP1, COL5A1, MYL12A, TRPV2, NOTCH2, APOBEC2, NKIRAS1, NAV1, PCSK4, HOOK1, MAPK3, CLSTN3, CYP11A1, PRUNE2, CALHM2, ZRANB3, ADAMTSL5, STAU1, ZEB2, SSTR5, POP1, ALDH3B2, PDK2, PRSS1, EIF3K, MELTF, CCNB1, TRIM37, C19orf53, PDILT, VPS53, SNW1, DYSF, WRN, CDH9, GSK3A, UBR4, ARHGAP6, NRXN3, AKAP3, OR5C1, BSCL2, ZFHX3, SRGAP1, COL16A1, CXorf66, CDH4, MAP3K7, B4GALT1, RABGAP1, HSCB, MASP2, SLC25A18, CCDC62, TSHZ2, TRIM43, KIAA0319, TUFM, SLC38A9, GRIN2B, ERO1A, KLF17, KIF14, BSX, VPS8, SEC16B, DUSP7, ABCB8, CNBD2, ZFYVE16, NSL1, UNC13C, SCN7A, GOLM2, PLPP4, DIDO1, SNX25, MICAL3, LZTR1, ZSCAN16, CHD1L, SPR, CACNA1E, CUL7, NGEF, SERPINF1, OXGR1, FRMD4A, HCFC2, PPP3CA, TXK, ACSM4, SRGAP2, GHITM, PXK, MMD, TNC, OR1L8, PPFIA4, OR1N1, CSMD3, ITGB5, ITGA1, ANPEP, PCDHGA3, CNOT3, ZNF721, BLTP1, PLA2G2E, BIRC6, ZNF701, IPCEF1, TCTN1, KLHL4, ZNF749, PKP1, CDC45, PTPRA, USH2A, FBXO41, DNAH1, IRF2BP1, FRAS1, FBL, ASXL3, STAM2, KCNQ3, ZFC3H1, SDK1, AMER1, ZNF181, LAMB2, COQ3, SMYD1, OLFML3, OR6C70, CDC42BPA, SLC4A5, CRYBG3, UTRN, ZNF180, ATP1A1, EIF3H, ALOX12B, FCRL3, BAZ1A, AGBL3, TTN, CDC42BPG, EYA4, HNRNPD, DSPP, ZNFX1, MAP3K13, TSHZ3, ACSS3, CPNE5, CCDC142, NEBL, DMD, SCFD2, MAPT, IFIT2, MIA2, ANKHD1, PTPRD, HOXA5, LAMB4, CTNNA2, DNAH9, ADCYAP1R1, ADAMTS6, PXDC1, PES1, SPP2, CALM1, HAS2, MROH2B, SLC27A5, CSTF2T, HNRNPCL4, PWP2, ABI1, ZNF320, PDE9A, PKD1L1, CCKBR, VPS4B, TMEM252, CC2D1A, ADCY8, ZCCHC14, OR51E2, ABL2, SCARA5, ECEL1, FADS2, PTK2, TLR4, WNT5B, SPATA31H1, PRKCE, ASXL2, NAMPT, NOMO3, ARMCX6, SFXN2, GPR39, MPHOSPH9, NMRK2, MBTPS1, GABRB2, CHD6, C1orf52, TENM3, AGBL2, DGKB, ENDOV
Column: npjbcancer20167-s5.xls-B_AllMutations-Unnamed_7
Caption: Click here for additional data file

Genes (16): TP53, RYR2, CDH1, GATA3, MAP2K4, MAP3K1, GPR32, USH2A, CTCF, NF1, CBFB, PIK3CA, PIK3R1, KMT2C, SF3B1, PTPRD
Column: npjbcancer20167-s5.xls-C_SMG-Unnamed_7
Caption: Click here for additional data file

Paper: PMC5515343
